Paper: PMC9917183
Source: Rummagene, which extracts columns of genes from supplementary tables. Genes are given as human symbols even where the study used another organism, and not in the table's order.

Column: ijms-24-02151.nxml--Cellular_Protein
Genes (13): CAD FGA FUS G3BP1 G3BP2 HSPA1A IFIH1 MAPK14 MAVS NUTF2 OGT PTK2 TARDBP
